Gene lists read by software from the paper's tables and supplementary files (Rummagene). Names were converted to human gene symbols, whatever the organism studied; row order is not kept.

Genes (6): MAPKAPK5 SF3B1 EIF1AX BAP1 CYSLTR2 SRSF2
Column: genes-15-01356.nxml-Table_1-Gene

Paper: PMC11593461
